Paper: PMC13631387
Gene lists read by software from the paper's tables and supplementary files (Rummagene). Names were converted to human gene symbols, whatever the organism studied; row order is not kept.

Column: sj-xlsx-2-alz-10.1177_13872877261480719.xlsx-SuppTable2_Astro_DEGs-Unnamed_0
Genes (595): BRINP2, FAM20C, CCDC144A, ACOX1, BIRC6, GABRG1, GRM5, SYNE2, SLCO3A1, S100A6, PIK3IP1, FBXL17, NRXN3, LRRC8A, PRDM5, SUMF1, PDE7B, SLC1A2, DIP2B, SPATA6, HPSE2, PARD3, MTF2, SOX2, VCAN, POU6F2, CYP46A1, MAST4, PTPRE, IL33, ATRNL1, MLLT3, GEM, ZBTB16, CABLES1, ADGRB1, RERG, CRYAB, INTU, CNTNAP3B, PREX2, AIG1, RNF182, DGKD, SORBS1, ERC2, ATP1B2, FBXL7, PLAGL1, PHLPP1, COTL1, DCLK1, RBM26, DNM1L, LMO3, CACNB2, MYO6, FOXG1, PRRT2, F3, VEGFA, FAM107A, SMURF2, HES5, GLUL, MMP28, ARID5B, PTPRM, ZFHX4, DLGAP2, CAMK2G, MED12L, C2orf72, ARHGEF12, TARBP1, ROBO2, MOB3B, ATP13A4, SFPQ, LRRC49, GRINA, ATP8A1, PCCA, ATP1A2, CEP85L, HTRA1, DPH6, GPR37L1, PDE3B, NDRG2, SLITRK2, HSPA1A, RABGAP1, ETFDH, HAP1, SERPINE2, SPARCL1, DDHD1, SMARCA2, PDZD2, ARID1B, KCNQ3, TTLL7, ASAP2, UNC5C, ENTREP1, UNC80, SYNM, TFRC, EPM2A, PNISR, GJB6, HES4, SLC38A2, HSPE1, TUBB2B, CAMSAP2, ROBO3, GRIK2, ZNF280D, SRPX2, PPM1K, GALNT8, COL4A2, SLC38A1, MYOM1, CP, DGKG, CXCL14, LINGO1, DMD, PRRX1, LMNTD1, SHROOM3, ZC2HC1A, STON2, CDH10, TMTC2, TBC1D4, LSAMP, HVCN1, ENOX1, ZNF98, HIF3A, PPM1L, RAMP1, CEBPD, KCNQ5, SLC1A3, ARHGAP32, MRPS6, GOPC, RORB, ARHGEF9, CADM2, NUP58, RAB11FIP2, ALDH1A1, SLC25A46, CDH18, TAFA5, PDE4B, AGL, GPC1, NEBL, CDK14, CHD1, RBFOX1, GRIN2C, PIK3C2A, CCDC85A, HSP90AA1, ERBIN, ADGRB3, ANKAR, MAPK4, EXT1, GFAP, SCML1, AGBL4, LUC7L2, DZIP3, CREB5, NRXN1, AOPEP, CLDN10, SLC25A36, AFF3, AGT, ASPH, TMEM108, FGF14, NPAS3, ST6GALNAC5, CD47, PTCH1, APCDD1, TMEM14B, NTM, EPHA6, WDR17, NEGR1, WDR49, SLC5A3, CHRDL1, LSM6, SLC39A11, ATP2C1, C3, COBL, PDE4D, POLR2J3, TIMP3, ST6GAL1, SLC35H1, SASH1, TENM4, ERBB4, AKAP7, MID1, MAOB, UNC79, GNAQ, DLC1, HEPACAM, SEPTIN11, MPPED2, ATL2, NRP1, WRN, ADAMTS17, NEK7, SETBP1, MRTFA, PPP1R3C, HHIPL1, ADGRL3, ARHGEF10, ZMAT1, BAIAP3, ARHGEF3, NRBP2, CSPG5, PFKP, PAMR1, ANGPTL4, MGAT4C, SRRM2, TNIK, SOX9, SLC20A2, BMP2K, SLC35D4, WDPCP, ABLIM3, CHRM3, EFR3B, L3MBTL4, OSBPL6, TMTC1, KANSL1, ARFGEF3, PPP2R2B, TSPOAP1, RGS6, DLG2, WWOX, MCF2L2, FTH1, STOM, BCAN, CDHR3, MFGE8, NTRK2, FAT3, TMEM91, FLCN, TTN, STK33, ZFAND5, PFKFB3, MBD5, MAGI2, ESYT2, ITFG1, H3-3B, UBC, GLUD1, SFXN5, DMXL2, DISP3, SPON1, UFL1, KAZN, THSD7A, ZFP36L2, PLCB1, GLCCI1, MAP1B, GRIA2, EIF3E, FGGY, PGCKA1, MAML2, DHFR, SNCAIP, NPNT, CIRBP, BBS2, ITPKB, MMD2, ARHGAP39, RHOJ, COL5A3, NOL4, GLI3, SGCD, PMP22, SEPTIN9, CDH12, EYA1, LRRC37A3, ZRANB3, GARNL3, TENT2, ADGRV1, DIO2, CPNE8, MAPT, METTL15, LINGO2, MYRIP, CADM1, PLP1, RBMS3, FKBP5, CNN3, DNAH7, GPAM, PRKCA, ADCY2, SLC13A5, CECR2, SLC6A1, ITGAV, CCDC200, ESRRG, FAM184A, AASS, MOXD1, XKR6, DAAM1, TRPM3, GJA1, SPATA13, SLC4A4, ST8SIA1, ABCD2, RANBP17, NAV3, RAPGEF3, AMD1, NHSL1, ELL2, ANGPT1, PHACTR3, AIFM3, ATP10B, TAFA1, ACTN2, FGFR3, CAMK4, CYP7B1, TSPAN7, DCHS2, GRM3, CD44, R3HDM1, LGI1, MAP4K4, GRIA4, CA12, UBAC2, SLC6A11, HEPN1, FKBP9, HS3ST5, WARS1, NALCN, RALGAPA2, CDH23, ETNPPL, DPYSL2, GPR75-ASB3, HSD17B12, ME1, PTPRZ1, OAF, TUBB2A, NALF1, LHX2, AHNAK, TANC1, ASB3, SESN3, PLCG2, FRMD4A, GALNT15, ELOVL2, GLIS3, CD38, SGIP1, ZFY, GPM6A, KCNIP4, PHACTR1, GMPR, SLC24A3, TTYH3, ZNF544, ZNF518A, POU2F1, MAP2K5, MAPK8, DACH1, CAPZA1, LRMDA, PLEKHA5, SCG3, ID2, TSHZ2, NMD3, GABRB1, ENTPD1, GRID2, NAMPT, WIF1, ALDOC, TEX9, CFAP47, NHS, EMP1, LRRTM4, NNT, MRO, VAV3, ACSL6, RHBDL3, HES1, MCC, MALRD1, KCTD16, GOLGA8A, FUT8, ADAMTSL3, CYP4V2, QTMAN, HSPH1, SOBP, ANO5, SEMA3D, DECR1, EPB41L2, SLC25A48, NDEL1, OLFM1, SAMHD1, LHFPL6, CLYBL, DDIT4, MAN1C1, SYT1, FBXO32, MT-ATP8, DTNA, PTN, GFRA1, PLCE1, ENHO, SRGAP3, TTYH1, CSMD1, PIGN, LCNL1, GABRA2, HSPB8, ITPR2, CLASP2, SLC35F1, STIP1, STXBP6, TENM3, TNRC6A, BAIAP2, COL21A1, SLCO1C1, NDRG4, NKAIN3, SLC1A4, TXNIP, BRINP3, SPP1, TRPC1, IRS2, PITPNC1, FREM2, RAB34, CRY2, BABAM2, BMERB1, LRRC3B, TPST1, DIP2C, FYN, CCDC102B, NR3C2, KLHL32, BCL6, PIP5K1B, GNA14, HSPB1, HDAC8, SLC26A3, ARHGAP24, STXBP5, KLF12, PLXDC2, PRXL2A, ATF3, CC2D2B, PCDH7, LRRC4C, GNA12, LGR4, CDC42BPA, CHL1, SEMA4A, SPRED1, APOE, SLC30A10, CCSER1, SLC7A5, SEPTIN7, PCNX2, MEF2C, C11orf65, GPHN, CKB, EPHB1, SLC9A9, SPACDR, FOS, PHKA1, NAALADL2, SLC7A2, RFTN1, SLF2, SCFD2, GOLGA8B, GPC5, AEBP1, NCAN, TNS3, CHD2, BSG, ACSS1, SHISA6, EDNRB, OSBPL9, PLEKHO1, COLEC12, RNF19A, TMEM164, MTSS2, GPD2, ADGRG1, NAV2, NR4A2, AUTS2, PLPP3, MT1X, HILPDA, RGS7, SAMD4A, TMEM132B, CCDC7, TESC, EFNA5, STAT3, USP24, DNAJB1, NLGN4X, TPCN1, MYO10, PTPRG

Column: sj-xlsx-2-alz-10.1177_13872877261480719.xlsx-SuppTable2_MG_DEGs-Unnamed_0
Genes (671): PTGES3, DLGAP2, CAPZB, CKLF, ITPR2, GRM5, ACSL1, SARAF, TMIGD3, PCNX2, RTTN, PMEPA1, CHCHD7, STEAP3, CSMD3, OSBPL6, ABCC4, STXBP5L, NKAIN2, ICA1, PLXNC1, CEBPB, CDKN1A, MAT2A, MS4A14, ELL2, P2RY12, LPAR1, PLCG2, NUDT3, SDCBP, SLC38A2, C1orf162, SRGAP3, CTNND2, DNAJC10, RAP1GAP2, CENPP, LTC4S, KCNQ1, PTPRD, MT-CYB, NRGN, NLRP3, PCDH9, SYNDIG1, MCTP1, GAK, IL6ST, FNIP1, CCDC92, TNIK, FARP1, MAPK10, TMEM156, GPR183, PER1, CLU, YWHAG, H2AC6, ST6GAL1, ZFP36, LGMN, CAMK1D, CSMD1, KIF3C, MTHFS, NRXN1, KCNIP4, PDE9A, PTPRG, ZNF804A, MLXIPL, ENTPD1, IL1B, PLXNA2, LAT2, PRKCB, STRBP, HSD17B4, SOD2, PID1, CD14, TMSB4X, TANC2, FCHSD2, KCNQ5, PDIA4, RPS25, PRKCA, BCO2, RGS16, CHRM3, EMB, NRP1, AOAH, SPARCL1, LSAMP, DUSP10, UGCG, SLC2A5, FRMPD4, DISP1, PLEKHF2, PHACTR2, ARID5B, MRC2, P4HA1, SEM1, COPA, BCAR3, APBB1IP, JUN, TPM1, PIK3IP1, RBPJ, KDM4B, HSPB1, CNTN1, SND1, BIN2, TRIM27, MRPS6, ATP1B3, GRIK2, C2CD5, PDGFC, IGF1, KIRREL3, MBNL2, CMKLR1, BCL2A1, DCLK1, SH3PXD2B, SNX29, ERMAP, ADGRL2, CACNA1D, FOXN2, ZSWIM6, PLP1, NUFIP2, HSPD1, PGK1, RNF213, NECAB1, UNC79, TLR5, ATG7, LAMP2, NRG3, UTRN, HS6ST3, CADM2, ADGRL3, NEK10, PCLO, C1QA, HERC4, CIRBP, LRP1B, PGCKA1, B2M, CADM1, P3H2, ERC2, KIAA1328, HCLS1, VASH1, NCKAP1L, KCNIP1, LRRK1, PPP2R2B, MTHFD2, CCDC171, ZNRF2, TMEM50B, NLRP1, CHSY3, CHST15, CHN1, DPH6, ULK4, VSIG4, ROBO2, E2F3, DSE, CDK6, SPG7, LAIR1, MKNK1, EEPD1, ITGA9, NEGR1, PACS2, MEF2A, C3, FMNL2, RASSF4, SCARB2, SLC4A10, DNAJA1, CADPS, LRRC7, MFSD1, IRAG2, TBC1D5, CYFIP1, PIK3CD, UBXN2B, MYO15B, LRRK2, SPATS2L, SORL1, DTNB, PRKN, MT-ND5, SEMA4D, RYR2, DENND11, THRB, STARD13, B3GNT5, FNIP2, FBXL5, NEXMIF, FIRRM, APBA2, MYO1E, OLR1, ARPP21, PSME4, HTRA1, ZC3H6, AIF1, NAMPT, CLEC2B, NTM, ASTN1, CLEC5A, GNA13, SERPINA1, IGF2R, BST2, NXN, CHORDC1, RGS7, PRDM11, DOCK4, C12orf75, INPP5D, PLCB1, DLG2, HSPA8, LRIG1, TMED8, S100Z, BBX, IQGAP2, CD163, MAP2, TMEM51, NELL2, DIP2A, DOCK8, PDIA6, RPL13A, MAP4K4, SCIN, PARD3B, FKBP5, DPP10, KHDRBS3, CCSER1, SLC5A3, RAB11A, ARHGAP17, TF, APBA1, KCNMA1, CC2D2B, DSCAM, MT-ND3, MCF2L, FNDC3B, PPFIA2, FOXP2, TMEM39A, DMD, RALYL, SIPA1L2, ASIC2, C1QC, TLN2, MT-ND4L, RPS20, UST, SLC22A23, UBE2J1, RIN2, MAFG, UBAC2, PPARG, MT-CO3, TOM1, MAGI1, TNFSF13B, RBM47, NEK3, TBC1D8, LAP3, PTS, GRIA4, CKB, KCNJ2, MIS18BP1, RPL23, ASAP1, PDE1A, PSD3, PIGL, SHOC1, BAX, CALR, DNAJC3, MT-ATP6, GPR65, MTFR1, MSN, FRMD3, ZC3HAV1, LRRTM4, IVNS1ABP, ABHD3, CDH12, SIPA1L1, GASK1B, BTBD9, OTULINL, TENM2, MT-CO1, CCR1, RASA3, C1QB, MAFB, NOP58, AKT3, TRPS1, IQCJ-SCHIP1, TSPO, FAM53B, ANK2, ARFGAP3, HLA-DQB1, BNIP3L, SIRAL2, LDHA, CLEC2D, PIP5K1B, ATP6V0B, PSMA1, GAREM1, PDIA3, IER5L, FLT1, WDR70, SPIN1, TRIM9, PALD1, LILRB4, SMYD3, FPR1, SH2D4A, VSIR, MEF2C, HLA-B, SLA, ZHX2, SKAP2, STIP1, GRID2, EML1, CECR2, RGS10, PPP6R2, AZIN2, CACNA2D3, CTNNA3, IGSF21, NOS1AP, ATRNL1, SESN1, ARID3A, MYOF, PDE4D, KLF6, HSPA1B, GLRX, NALF1, PRKCE, GLIS3, KLF12, TIAM1, KCNQ3, ENOSF1, TNFRSF25, TERF2IP, FCGBP, GPATCH2L, MS4A7, HSPA1A, CDH23, HP1BP3, PDK4, PARP14, PCDH7, SPTLC3, FLOT2, SLC1A2, A2M, NPC1, SEC24D, NRCAM, ZNF609, KALRN, NAV3, HERPUD1, MT-ND4, SLC4A8, WWOX, ZNF117, SYT1, APPL2, APOE, KCTD12, PTPN14, SFMBT2, PELI2, DGKB, SDK1, LCP1, HSPA6, ULK2, CCNH, TRAM1, NLGN1, ALPK1, SOX5, CYTH1, NAALADL2, CSF2RA, CSF1R, HSPE1, HIF1A, ELOVL5, ARHGAP32, CACNB2, MT-ND2, CPNE8, FRMD4A, TMEM232, RPS11, QTMAN, IFNGR1, ZNF106, KBTBD12, SLC29A3, DNAJB6, RANBP2, PLEKHG5, TYMP, IFI30, MCL1, CPLANE1, IRAK3, ANKRD44, MBNL1, AUTS2, DOCK5, DAB2, H3-3B, HLA-DRA, ADAM28, FRMD4B, UNC5C, FGF14, TTYH3, MS4A4A, SLC7A5, FCER1G, GAB1, JARID2, CD81, ZBTB16, GRM7, MGAT1, HLA-DRB1, CPA6, NCKAP5, IQGAP1, HSP90B1, FMN2, PDE3B, ACER3, UBE2D3, BANP, MDGA2, HIVEP3, SPCS3, PAPOLG, TTC28, FCGR2A, BCL6, ARHGAP22, ARHGAP25, IDH1, LRMDA, TPRG1, QKI, P2RY13, MT-ND1, MED12L, CLSTN1, CX3CR1, PLAGL1, SLFN11, EMID1, BIN1, FMN1, SNAP25, MAP2K6, SPP1, FNDC3A, GNS, HSP90AA1, TBC1D22A, RUFY3, OSBPL1A, PNPLA6, DENND3, IL15, DNAJB11, TUBA1A, SLC17A9, ARHGAP24, PLCXD3, DDIT4, RASGEF1C, OPCML, HLA-DPA1, WLS, RAB27A, DTNA, GPM6A, SLC1A3, CAB39, CFAP74, SETBP1, TLR10, MRC1, MARCHF3, SP140, SLC23A2, ADAMTSL2, FAM20C, ST18, ALCAM, FXR1, ERGIC1, MICOS10, GRIA2, ARHGAP12, PLCL2, MT-ATP8, SNTG1, CASP1, UQCRB, RASGRP3, GOLGA8A, SAP30, LIPC, SNAP23, DDX21, TBC1D4, QDPR, FAM107B, ROCK2, RASA1, ST6GALNAC3, DPYD, ARL17B, KANSL1, NRXN3, ATP6V1B2, DLGAP1, TSPAN7, ANKS1B, SUMF1, TTC39C, NHSL1, APOC1, FMNL3, AIG1, CTNNA2, MS4A6A, LITAF, FAM149A, HSP90AB1, NAV2, GK, CD164, BCL2, CCM2, ASCC3, ABCA5, HSPH1, SLC25A29, EPSTI1, SLC8A1, LDB2, DOCK1, ADGRE2, MAGI2, ESR1, SUGP2, ANAPC16, PADI2, ITGB5, ANKRD22, CNTNAP2, CD63, CTSD, CAPG, SELENOS, MITF, USP15, ATP8B4, FGF12, RBM14, FOXP1, HMOX1, LTA4H, CALCOCO2, EAF2, CACNB4, MT-CO2, SYNE1, PLCB2, TMED10, DNAJB1, TARBP1, MLEC, RIMS2, SEC31A, RBFOX1, DNM1, AFF3, SDF2L1, DAGLB, HSPA5, ESRRG, CPM, LCP2, VPS9D1, ATP9B, ARHGAP18, TMEM178B, LST1, GAS7, AGBL4, TRIM14

Column: sj-xlsx-2-alz-10.1177_13872877261480719.xlsx-SuppTable2_Oligo_DEGs-Unnamed_0
Genes (636): SELENOW, RPL3, DAPK2, CDIN1, ZNF189, ARHGAP23, SCMH1, LMTK1, MT-CO1, TMCC2, CPM, PDE1A, TRPC1, GRIA2, RPS6KA5, SLC4A10, EDA, TTC1, XKR6, KDM6A, CLCN7, PWWP3A, NRG3, STAG1, SIRT2, ADGRL2, ELF1, UNC79, CEP128, PAK2, MID1IP1, FUT9, FBXL17, SOX10, RANGAP1, NDUFAF6, MVB12B, KCNH1, GRM5, RPL9, NFKBIA, EPB41L3, CADM2, OPCML, MT3, DNAJB6, SLC4A8, HDAC4, KCNMA1, SEC14L5, TECR, CTSF, CDH11, CLCN4, SORCS2, CXXC4, PRKD1, LIFR, IRAK2, HTRA1, STIP1, HLA-A, KLF13, NRXN3, GRM7, ATXN1, RASSF4, CIRBP, ZCCHC24, TF, FNIP2, CELF2, DGKB, RPL35A, GRIK2, INSR, UNC5D, NDUFS2, MBNL1, PTPRN2, ADAM12, TPPP, SEPTIN8, RPS18, ATG10, NAV3, RHOBTB3, GRAMD2B, CREBRF, RALYL, ZMYND8, GLDN, NACC2, ABCA6, CA2, SLC22A15, NELL2, CERCAM, R3HDM1, RIMS2, CLDND1, CCP110, PCBP4, MARCKSL1, FBXO7, DCC, CDH18, NKX6-2, RBM14, RPL13, SOX5, ITPR2, SLC6A15, IRF2BP2, KIF19, ZBTB16, SON, PTP4A2, CHORDC1, TPD52, PLPP4, INPP4B, FRMPD4, SGK3, ARPP21, ANK2, PHGDH, JAZF1, DLGAP2, FUT8, PTK2B, CTNNA1, FLCN, SIK3, CBR1, DNAJB1, HMGN1, EDIL3, PTGES3, LDB3, ZNF706, ZDHHC20, ITGB8, RALGAPA2, NKAIN2, TARBP1, VPS13C, FAM107B, SPOCK1, MAP7, AMER2, TP53TG5, PLP1, CAMK2N1, GRB10, SLCO1A2, RORA, PDE10A, RASSF2, ACTG1, MOG, SLC6A1, TAFA5, CDKL1, ERBIN, MAP4K5, SVEP1, ARRB1, ZNF652, TMBIM6, AGAP1, ITPKB, SH3RF1, ERMN, SLC1A2, DTNA, GNAS, HS3ST5, DMD, RDX, SPATA13, FSCN1, CNTN4, OTUD7A, CNTNAP5, MAGEC3, PPP4R2, MT-ATP6, ZNF521, MACROD2, PDK4, TMEFF1, RAPGEF3, PLPPR1, PDE4D, FRYL, RGCC, ACSL1, DIP2C, ACTB, HIP1, RPS4X, MIPEP, TMEM14B, BCAS1, ALDH3A2, CORO2B, EVI5, JAKMIP3, CYP51A1, DBNDD2, TMEM232, BCL6, IKZF2, PEX5L, ERC2, ASTN2, EXOC6B, HSPH1, MSI2, DPP10, TMC6, TMED10, LRRTM4, RPL10A, IGF1R, NAALADL2, MEF2A, MAP2K4, ITFG1, CMTM5, SEMA4B, MYO5A, RFTN2, GPRC5B, LSS, CLSTN2, TACC1, FGF14, NCKAP5, SLC22A17, PAQR8, CCDC88A, SPTBN4, ROR1, AIG1, ENOSF1, RPS12, SLC8A1, SLC39A11, PHYHIPL, MT-ND3, GPC5, GIT1, SGK1, LTBP1, IRS2, KALRN, KLF15, BCL2, TSEN15, HMGN2, CACNA1C, RGS7, ARRDC2, SUN2, KCTD16, PLCL1, FAM53B, YPEL2, HEPN1, GPM6B, CARNS1, CACNA2D3, ENOX2, SH3GL3, ROBO2, PSD3, SEMA5A, ADARB2, CNTN2, GPATCH2, NCALD, SV2B, ARHGAP17, USP31, MAP1B, DSCAM, PPM1B, RPS28, KCNAB1, GRIA3, PLOD3, EFCAB11, TSC22D4, TOB2, LCNL1, FKBP5, PER1, SAMD4B, ECE1, AGPAT4, DLGAP1, LRP4, RBM48, CNTNAP2, FMNL3, ABTB2, CDH20, TMEM132B, MYT1L, GNAO1, CADPS, PRRG1, ASPA, PDS5B, PHLDA3, ZSWIM6, BTD, FGF12, APOLD1, TESK2, ASIC2, CHN1, PRKG1, NCAM2, ZFYVE16, MICAL3, BANP, ADIPOR2, ARHGAP21, SORT1, SYT16, FOXO1, CRYAB, C10orf90, RPLP0, HSPA1A, CPQ, PCLO, FAM221A, RABGEF1, PMP22, CCSER1, KCNIP4, RELA, CCDC7, CTSD, NDRG2, PPP1R12B, ATP2B1, NRBP2, RBFOX2, CDK19, HS6ST3, MSMO1, ANO4, NTM, PRUNE2, B2M, FMN1, NFKBIZ, RPL37, KIAA1958, MAPT, GPM6A, PICK1, PPA1, SLC38A2, DOCK1, NCAM1, KCND2, TAFA2, MT-CYB, PIEZO2, RELN, POLR2F, KANSL1, GALNT13, PAPOLA, TMT1A, PLS3, DOCK3, NECAB1, TTYH2, DIP2B, FOLH1, LGR4, MAT2A, MAP1LC3A, NICOL1, KCNQ3, KANK1, FANCC, KANSL1L, RASAL1, LANCL1, CHDH, PHLDB1, CELSR2, SRRM2, ELMO1, SLC5A3, SPP1, NCOA7, HSP90AA1, POGZ, FNBP1, MRTFB, ERBB3, ATP8A2, RNF144A, CNOT2, QDPR, KLF9, PTPRM, SLC44A1, STXBP5L, GLTP, KCTD1, UNC5C, MT-ND2, SAMD12, CDH12, DOCK5, PTPRG, DNM1L, GOLGA8A, ITPK1, RPL15, ARAP2, PLCB1, NDRG1, KIZ, NALF1, RBM25, FIGN, FDFT1, PDE8A, FOCAD, JADE2, LUC7L2, BABAM2, SCFD2, ATG4B, LDLRAD3, CADM1, GRIN2A, TNNI3K, PPM1L, DHCR7, PIM3, SNAP25, LCORL, SOX8, STARD7, SLC22A23, ADAM10, PPP2R2B, DYNC1LI2, RIN2, CHADL, PNISR, KLHL24, ZNF365, TMEFF2, CNTN5, IQCJ-SCHIP1, LHFPL3, LRRC1, CREBBP, LSAMP, CAMKMT, NSF, DNM1, RBFOX1, GINM1, DPYSL5, ANAPC16, TMEM178B, ST6GALNAC3, P2RX7, CDK18, MAP2, TPM4, CREB5, ANLN, OPALIN, AMD1, CHST3, RPS15A, BNIP3L, DCLK1, SELENOP, PPFIA2, B3GAT1, BCAT1, BBS9, SYT1, IP6K3, ADAMTSL3, FAM13C, PPM1K, SLC1A3, SH3D19, FXR1, CTDSP2, PAK1, SATB2, SEMA3B, AK5, LGALS3BP, PTPRJ, PPFIBP2, YPEL3, DPYSL2, PRKCB, COL16A1, LDLRAD4, FMN2, BCL2L1, CSRP1, MOBP, H3-3A, FAM13B, PLCG2, SYNGR2, ZCCHC2, BOK, SLC6A8, CLDN11, ITPRID2, AGBL4, AGO2, CSMD1, EXT1, L3MBTL4, SPATA6, AFF3, ARHGEF10, TMPRSS5, BTBD9, CAMK1D, NRG1, CLIP4, CHRM3, PACS2, KCNH8, WWOX, PIP4K2A, CDKN1C, TFEB, LAMP2, PLEKHH1, LAMP1, ARHGAP26, CACNB2, PTK2, ATG13, PHACTR3, TNIK, RIMS1, TANC1, KHDRBS2, ELAPOR2, TSPAN7, ANKS1B, TIAM2, CLMN, RALGDS, NRXN1, SNTG1, UTP23, PLD5, MAST4, KCNQ5, VAMP2, MT-ND1, DMXL2, SPOCK3, CNTN1, TLE4, FAR1, CCNH, CLVS1, LRP2, RASGRF2, APOD, ZNF488, PPP1R9A, TENM2, PPP2R3A, GIPC1, RPS25, XPO1, SEM1, MT-CO2, SNAP91, STMN4, GFOD1, MAN2A1, ADAMTS18, LINGO2, KCNMB4, GREB1L, MT-ND4, BBS2, ABCA5, ZNF518A, HP1BP3, EVI2A, ZNF397, NFASC, GRIN1, DIPK2B, DPH6, ATRNL1, PHACTR1, NRCAM, EFHD1, DOCK9, OXR1, PKM, SYT14, CCDC102B, ICA1L, PCDH7, ELF2, DHCR24, NDE1, STARD10, MEF2C, AZGP1, PDE7A, SPARCL1, PRKX

Column: sj-xlsx-2-alz-10.1177_13872877261480719.xlsx-SuppTable2_OPC_DEGs-Unnamed_0
Genes (242): PDE10A, KLRC2, KLHL1, CCDC144A, ADAMTS17, PCDH11X, MAP1LC3B, HSPA8, RANBP17, P2RX7, CACNB2, B2M, IL1RAP, DDHD1, HMGB1, SGK1, GOLGA8B, MT-CYB, RAMP1, PARD3, AGAP1, GALNTL6, MT-CO3, MTSS2, MAPT, ETV1, PPM1B, SORBS1, GABRB2, EEF2K, CFTR, MT-ATP6, KCNMB2, SHC3, MT-ND3, IKZF2, SPP1, APOE, SEMA6D, PAM, SLC4A10, CD82, MT-ND2, CRISPLD2, FAM13C, ZHX3, ZDHHC14, MTMR1, DPH6, PPP2R2B, KIAA1217, VAMP2, AHI1, TNK2, GAB1, ITGA8, NR6A1, AGBL4, ARHGAP18, SEM1, GRID1, ASTN2, CHST3, CXXC4, HIF3A, SLC4A4, SLC5A3, AJAP1, CNTN3, SUMF1, HES5, PTK2, CHORDC1, ANKRD55, RBFOX1, RPL13, DTNA, CHST9, APOD, CDH20, TLE1, SAMHD1, SGCZ, PDE8A, SRSF6, ZMIZ1, ANKS1B, FOXO1, MKLN1, UTP23, MT-ATP8, GSG1L, RPL28, ENOSF1, LHFPL3, MT3, KLHL4, NFASC, PCLO, HSPA1A, LIFR, HSP90AB1, GPC5, DOCK5, KCNQ3, CENPP, CSPG5, SGCD, BMERB1, HS3ST1, GOLGA8A, C16orf95, SHISA9, DISP1, ZFPM2, MGLL, FLRT2, NOVA1, ZMAT3, GPNMB, EGFR, HP1BP3, PREX2, CACNA1E, NCALD, PRKX, PCDH15, TAFA5, DGKG, KLF15, KANSL1, SPECC1, SPRED1, GLDC, ABHD2, VCAN, INHBA, SPATA6, TARBP1, FXR1, XYLT1, ERC2, SPG7, GPM6B, TAFA2, SOX6, DLG1, SCFD2, LDLRAD4, LRFN5, TSHZ2, H2AC6, CNTN4, CALM2, PDE3A, CALN1, KCNAB1, RAP1GAP, PLCG2, RAD18, PTPRJ, PDZD2, PAPOLA, SLC38A2, GALNT10, MT-CO2, DOK6, NAV2, VEGFA, CPNE8, ZBTB16, TMT1A, ENOX1, PLD5, GPR17, ZHX2, GRIA4, KIF19, B3GAT1, DST, PTPRT, WSB1, PYGL, MT-ND5, PPFIA2, MRPS6, RFTN2, CCSER1, CDH19, MT2A, HSP90AA1, APOLD1, SLC16A10, ASCL1, PDE8B, GFAP, CABLES1, SLAIN1, ARL6IP1, HDAC4, MEIKIN, EPN2, UBB, BCR, ZCCHC14, TAFA1, FBXO31, FMO5, CMSS1, GALR1, RXRA, PEX5L, PTGES3, GPR158, HSPB1, HSD17B12, BRINP1, FKBP5, MT-ND4, PTPRO, CEBPD, SERINC5, CST3, KANSL1L, EEF1A1, CIRBP, STK33, MBNL1, MT-ND4L, ABCA5, PROM1, MT-ND1, DNAJB1, ADGRV1, ROBO2, ALK, HSPH1, ATP1B2, HIP1, XKR4, NRXN3, PLPPR1

Column: sj-xlsx-2-alz-10.1177_13872877261480719.xlsx-SuppTable2_ExN_DEGs-Unnamed_0
Genes (295): MT-CO1, CFAP161, EDIL3, RARB, PELI2, ANKRD30BL, UNC80, CDH11, ADAMTS2, ZBTB16, CA10, ZBBX, CLSTN2, HSPA1A, EFNA5, PTMA, DIAPH2, PDE4B, MSH4, QKI, GPATCH2, TANC2, DPH6, SPOCK1, ATRNL1, PEX5L, TMEM179, PDZRN3, RSRP1, GOLT1B, MCHR2, SNRNP70, HSPH1, FRMD6, RFLNA, PAK1, ANO4, GNAS, MT-ND1, RUNX1, UBB, ADAMTS3, ZSCAN31, UTP23, INPP4B, MPPED2, MT-ND3, PID1, BDH1, PTGES3, MLLT3, CRYAB, HIVEP3, HSPB1, TMTC2, GIPC1, ADAMTSL1, ANKRD28, NELL1, STAT4, GRID2, SPRED1, PRKCA, TSHZ3, GAPDH, CALM2, GAREM1, SLC4A4, RGS7, HP1BP3, MEIS2, RHBDL3, ST18, ZNF706, KCNN2, COL12A1, MT-ND5, PDZD2, SORCS3, DGKB, KCNH7, PAPOLA, TMEM14B, ALCAM, PLCG2, KHDRBS2, PLCB1, RPS6KA5, UPP2, SYN1, BABAM2, MYT1L, SEM1, MARCKS, IGF1R, MT-CO2, CDH12, STXBP5L, HIBCH, CLIP2, HSPA8, SVOP, GARNL3, ICA1, GALNT13, KCNQ3, PEG10, CHORDC1, TAFA5, CCPG1, ELOVL5, MT-ND4, ZMYND8, HMGB1, KCNJ6, MT-CO3, DTNA, HSPA12A, LRRC4C, SYTL2, GRM3, TMSB10, TTC8, PRNP, TLK1, NDST3, PDE10A, PRKAG2, SCPEP1, MTR, MSMO1, CELF4, TENT2, PTPRK, ITFG1, SNTG1, HDAC9, WWOX, FSTL5, PLCXD3, CDH9, CCDC91, CNTNAP2, GNAL, CCND3, CBLN2, NEK10, NRXN3, RPH3A, TASP1, CPNE4, LAMB1, PRICKLE2, DNAJB6, FKBP5, HMGCS1, RCAN2, EML6, BANP, PDE7B, SNX31, VWC2L, DOK6, KCND3, TAFA2, PRKN, CXXC5, MAPK4, WSB1, CAMK2A, CDH20, PDE4D, GAB1, FXYD6, ST6GALNAC5, RORA, DCLK1, CXXC4, ERC2, NCAM2, PAM, CEMIP, TESPA1, ROBO2, ZNF365, ST6GAL2, NPTX1, ARMCX5-GPRASP2, CCSER1, NPAS3, PLP1, ZNF804B, BASP1, CNTN5, SERPINB9, MAP1A, CAMK2D, GPC6, YWHAG, GOLGA8B, CALM1, PAG1, ALDH1A1, TRIM9, MAPRE2, GULP1, TSHZ2, MEIS3, RAPGEF5, PLCH1, NIPAL2, RORB, AGBL1, CORO6, SLC35F1, MT-ND2, PTGDS, SHC3, HS6ST3, CCDC144A, NFIC, SRCIN1, DCLK2, PCED1B, DCC, ANKH, PTPRT, INVS, BNIP3L, SAMD5, DNAJA1, GLIS3, MT-CYB, RASGRF2, GRIA3, ROBO1, SIDT1, POU6F2, KIAA1217, ITGA9, SOX5, MT-ND4L, CIRBP, GRIP1, MT-ATP6, ZRANB3, DNAJC1, DNAJB1, CADPS, TBC1D32, ENC1, GPC1, HGSNAT, CACNB4, SORBS1, AJAP1, VAMP2, SLC35D4, RALYL, SLCO3A1, HSP90AB1, GOLGA8A, LUC7L2, CDHR3, YWHAH, ZFPM2, YWHAB, HSP90AA1, MICU3, FBXW7, LRRTM4, TRHDE, NOXA1, SLC5A3, GLCE, KANSL1, MLIP, ASIC2, TARBP1, SPP1, UBC, SSBP3, COL24A1, SGCD, SMARCD3, RBMS3, ZMAT4, ELK1, HTR4, GRIA4, NECTIN3, LHFPL6, ARL17B, PPP2R2C, HSPA1B

Column: sj-xlsx-2-alz-10.1177_13872877261480719.xlsx-SuppTable2_InN_DEGs-Unnamed_0
Genes (149): GRM7, HTR2C, TTC8, SPECC1, CRYAB, ATP1B1, FLRT2, PKNOX2, CIRBP, HSPD1, GOLGA8B, COL21A1, SEZ6L, INVS, CNTNAP3B, SEM1, MT-ND4, CNR1, CCDC144A, HSPA12A, RFLNA, CHORDC1, PTGDS, HIBCH, MT-ND4L, UNC80, MT-ND2, HGSNAT, KLF12, GALNTL6, MT-ND5, IGF1R, ZMYND8, PAM, LHFPL2, TARBP1, BACH2, MT-CO3, TENM4, VGF, SCG2, PAPOLA, HSPA1A, SLC44A5, SLC5A3, SORCS3, DPYSL2, BNIP3L, MT-ND3, SPP1, DSCAML1, C8orf34, WDPCP, MT-ATP8, KCNAB1, SST, SLC22A17, EGFR, MT-ND1, KANSL1, ST18, ROBO2, CMTM8, HMGCS1, MT-CO1, SPECC1L, PCSK1N, HSP90AA1, DHFR, SUMF1, CCDC91, NELL1, ZDHHC14, CFAP161, CCPG1, MT-ATP6, GRIK1, ITFG1, RBM14, NETO2, KCND3, HSPH1, TERF2IP, ATP1B2, SPARCL1, ZBTB16, PDE10A, UGGT2, PLCG2, PDE4B, OXR1, COL25A1, RASGRF2, IL1RAPL2, SNX31, TAC3, CXXC4, LUC7L2, MT-CO2, CMIP, MICAL3, EEF1A1, SEZ6L2, FOXO1, DOCK5, HMGB1, EYS, PLP1, CDH12, TAFA5, THSD7A, ELOVL5, BDH1, SHC3, XKR4, HSPB1, PCDH8, DTNA, DPH6, VIP, KCNT2, COL19A1, BMERB1, TMEM59L, KCNJ6, SLCO3A1, CELF4, MT-CYB, CALY, ANLN, DNAJB1, RBFOX3, ANO4, RELN, ST6GALNAC5, SYN3, MSI2, GOLGA8A, GAD1, WSB1, SH3RF3, ZNF536, ROBO1, SHANK2, INSYN2B, ARL17B, CDH9, ANKRD55, ICA1

Column: sj-xlsx-2-alz-10.1177_13872877261480719.xlsx-SuppTable6_microglia_markers-Unnamed_0
Genes (693): NR4A2, ERC2, ERMN, ANLN, SORCS1, ZNF804B, CST3, CADPS, CYP2E1, GRIA4, ADAM28, TMEM163, HOMER1, NDST3, EYA4, OPALIN, SPON1, BRINP2, CHST11, GALNTL6, COL5A3, ANTXR2, DCLK1, KCNC2, CD83, ELOVL7, FAM107B, CDHR3, ADCY2, TENM3, PADI2, GABRB2, ESRRG, KCNMB2, HHIP, GNG4, SRRM4, AGBL4, PDE1A, CSF2RA, CTNNA2, KCNT2, SH3RF3, SORCS2, ZMAT4, IQGAP2, PDE4D, GAS2L3, CEBPD, PCDH11X, CA10, RNF144B, ITGAX, ITGA2, PCDH15, MED12L, FAT3, CARD11, SOX6, DSCAM, TOX, ST6GALNAC5, PARD3, CPM, HTR7, TMEM132C, CAMK2A, PIK3R5, SLC4A4, SLC8A1, ATP8B4, MOBP, SLC2A3, GRAMD2B, GABRA2, PDE8B, CACNG3, FYB1, GPR183, RBMS3, ITPR2, GRIK4, PRICKLE1, C3, ST6GALNAC3, KCNH1, SHISA9, ENTPD1, PMEPA1, ANXA1, NRP1, ATP10A, RASGRF2, RIMS2, ABTB2, MDFIC, SLC35F1, CACNA1B, GPR158, OLFM1, RBFOX1, SLC6A1, BMPR1B, ZFP36L2, R3HDM1, SFMBT2, PCDH7, ST18, LRMDA, KCNQ3, SLC12A7, STXBP6, DPP10, ZFP36L1, KIF6, LDB2, LRRC4C, CCL3, ZNF462, FCGBP, GALNT17, PDZRN4, KHDRBS2, PCSK2, BCL11B, RYR3, CA2, C10orf90, CADPS2, AMPH, GAD2, APOC1, GLUL, GABRG3, CLU, DAB1, PDZRN3, KLF12, NKAIN3, GHR, CHSY3, FLRT2, MAN1A1, SNRPN, CCNG2, SLC24A3, HTR1E, ADGRA3, ZNRF3, AFF3, UTRN, TF, FRMD4A, ABTB3, KCNIP1, PTPRT, SEL1L3, APOE, PDZD2, CACNA1C, SGCZ, CPNE8, PRKG1, SOX5, LMO3, ST6GAL1, CD36, FAT4, TLE4, AHNAK, MS4A6A, HLA-DRB1, XYLT1, MYO16, ADAMTS19, SRGN, WDFY4, PDE3B, FBXL7, NELL2, FSTL5, PHACTR1, RYR2, APOLD1, EPHA3, CNP, WIPF3, TMEM132D, RGS12, SFXN5, NWD2, MID1, GNAL, DUSP1, MLIP, PTGDS, TNR, WLS, GRIK2, TMEM108, BRINP1, CSF1R, ZNF536, AOAH, TTN, TENM2, PALD1, NHSL1, CNR1, SYT7, ROR1, INPP4B, CIT, ALOX5, ANKRD30BL, FRAS1, MSR1, EDA, CUX2, KCNQ5, SH3GL2, EGFR, PIEZO2, DGKG, BLNK, TMEM178B, PARP14, TMEM178A, ABLIM1, MTUS2, SLC1A3, KCNK1, RALYL, MRC1, SH3TC2, PACRG, GRM3, CHL1, SLC22A10, SORBS2, GALNT13, COL4A5, PCSK5, IKZF1, KCTD1, GABRG2, KCNIP4, F13A1, VRK2, PROX1, MERTK, CABLES1, CLSTN2, MAG, CDH12, CDH18, PLCB1, DLGAP2, GPNMB, ANKRD22, ENTREP2, OPHN1, AK5, BMP2K, FRMPD4, GRIK1, GABRA1, CNTNAP2, PDE10A, VAV3, MGAT4C, CD14, PDGFC, NEGR1, TOX2, ADAMTSL3, PTPRO, RIPOR2, FGF12, EGLN3, ZNF804A, PTPRG, RNF220, CDH13, GRM1, HLA-DRA, ATP10B, SLC5A11, DLGAP1, PLA2G4A, RANBP17, CDH4, PCSK6, SLC44A5, SYT11, IRF8, ADCY8, RASSF8, ALDH1A1, MYOF, FGF13, SLC6A11, MS4A7, CPED1, LRRC63, RNASET2, KCTD12, CHN1, GRM5, KCNH7, PLXNA4, SEMA3C, PRKCB, MEIS2, PAM, KCTD11, CXCR4, ACACB, SNTG1, APBB1IP, CLMN, GAD1, SYN2, PTN, SYBU, STON2, SGCD, SELENOP, SCN1A, C1QC, GRIN2B, GRIA3, SDK1, LNX1, DNAH6, GULP1, KALRN, LAPTM5, ABCC4, COBLL1, ARHGAP18, MCTP1, CRACD, DNER, PRR16, KCND2, SPP1, TRPM3, MAMDC2, TRHDE, PCLO, FAM135B, HSPA1A, PARD3B, RUNX1T1, DDIT4, PBX3, DTNA, ADGRL2, DAPK1, MPP7, PECAM1, SLC1A2, ZCCHC24, ZFPM2, SV2B, EYA2, CLVS2, SLC2A5, APOD, CDH19, VWC2, POU6F2, FMN1, KIAA1217, SVEP1, GRIN3A, TENM4, ROBO2, CEMIP2, CCDC85A, SLC17A7, KIAA0319, SLIT3, NHS, GABRB3, CD86, STXBP5L, RBFOX3, TPRG1, PLEK, CACNA2D3, OLFM3, RGS16, GRIA1, DSCC1, L3MBTL4, SLC35F3, SYT1, PLEKHH2, GFAP, FOLH1, GALNT18, NPL, GUCY1A2, LTBP1, CDYL2, TNFRSF1B, ADGRG6, GNG2, MCUB, KLHL29, ADGRV1, POLR3G, IFI44L, CLDN11, LHFPL6, CCL4, KAT2B, PDE7B, TMTC1, CCSER1, NECAB1, BCAS1, MET, H2AC6, RIT2, TMEM144, HRH1, BRINP3, GRID2, SPARCL1, PID1, DGKD, LYVE1, DOCK2, RUNX1, MARCHF3, CACNB2, GREB1L, BCL11A, ABCA8, XKR4, ANK1, NIPAL2, CNDP1, NOX4, UNC5D, EPB41L4A, ZNF385D, INPP5D, SEZ6L, TMEM232, RGS7, GNB4, LRP1B, KCTD16, TBXAS1, RGS1, SAMD4A, SRGAP2B, CAMK4, KCNJ3, CNTNAP4, DLC1, UGT8, RASGEF1B, LPAR1, SCN9A, RASGEF1C, LINGO2, HAMP, SERPINB9, OSBPL10, PIP5K1B, MMP16, RORB, TFEC, EBF1, CALN1, GABBR2, DCC, MAML3, PLD5, BANK1, PARP8, DGKB, CYBB, CNTN3, ELAVL2, C1QA, OLFML2B, CNTN4, FCGR2A, KLHL6, SRGAP2, CSGALNACT1, NRCAM, P2RY12, VEGFA, PLPP4, MOG, NELL1, MPPED2, TOX3, HGF, IQCJ-SCHIP1, LDLRAD3, CPE, NCALD, GRM7, NAMPT, EGFL7, CCK, CNTN5, SHROOM4, EFNA5, BNC2, NALF1, ARHGEF28, SNAP25, HS3ST4, ROBO1, CNTNAP5, TSHZ3, ZNF385B, TRPC4, PRKAG2, AQP4, ABCA9, THSD7B, HS3ST5, ARHGAP24, TMSB10, ITPKB, EML6, ERBB4, GRIP1, RGS6, LRFN5, NETO2, MCC, RIMS1, NETO1, LRP2, FAM110B, SLCO1A2, GPC6, MARCKS, CBLN2, CACNA1E, CACNB4, JUNB, MS4A4E, SEMA5A, LRRTM4, LHFPL3, NYAP2, CTNNA3, MYO1E, HSPB1, RIN3, KCNB2, C1QB, DIAPH2, AIF1, CRB1, CABP1, SYN3, KCNN3, ARHGAP15, CD69, PREX2, EPHA5, MYRIP, MICAL2, CDKN1A, TNS3, MAF, GLDN, OPCML, OLR1, PLPP3, KCTD8, EPS8, KAZN, CDH9, UNC13C, CNKSR2, FRMD4B, GRIN2A, WWTR1, NRG1, CRYAB, DISP1, SHISA6, HS6ST3, MDGA2, WASF1, OCA2, SLC4A10, PTPRK, ATRNL1, HCN1, ENPP2, STAT4, GDA, PLP1, RPH3A, PPARG, ARHGAP28, THSD7A, GPC5, COL19A1, PTPRM, KCNH8, USP53, RAB3IP, ATP2B1, STAB1, MS4A4A, SAT1, ASIC2, DOK6, CEP112, CD163, GRM8, FOXP2, SYNPR, PTPRR, RBM47, NOS1AP, ADAM23, FHOD3, FSTL4, ASTN2, RELN, LUZP2, GPM6A, SMOC1, EPHA6, NXPH2, ESR1, HS3ST2, PTPRZ1, ARPP21, PTCHD4, DISC1, SLIT1, CHODL, CD74, CARMIL1, HECW1, CERCAM, IPCEF1, TMEM132B, FOS, IL12RB2, OLIG1, CSF3R, EPHA7, COLEC12, OXR1, RAB3C, SPOCK3, SLIT2, DOCK8, SYNPO2, MBP, KCNK13, CDH10, LRRK1, PLXDC2, CDH8, IL18, EPN2, CHRM3, KIAA1549L, DAAM2, FLI1, MAML2, VSNL1, LHFPL2, PLPPR1, FGFR1, CCDC3, RAB27B, ADARB2, LAMA2, SCD, LGR5, ATP8A2, EPSTI1
